Paper: PMC3375199
Source: Rummagene, which extracts columns of genes from supplementary tables. Genes are given as human symbols even where the study used another organism, and not in the table's order.

Column: 1756-0500-5-138-S2.XLSX-Significantly_perturbed_list-Unnamed_1
Caption: Whole genome expression of genes was determined using Illumina HumanHT-1**2**  Additional file 2Table S4 in excel-format: List of all differentially expressed genes  Click here for file
Genes (836): TMEM256 SAMM50 GALT CAT LRRC28 DDX19B NOA1 ELOC DDB1 ATG2B ELP2 SLC1A6 TBCE SNTB1 PPP3CB GNB1L CDC45 PMPCB MVB12A IL17RB NCBP2 POLN ARF4 NARF OGFRL1 RNF115 TSPAN10 TMEM69 GPD1L TARBP2 LYPLAL1 ALG8 LSM10 TMA7 THAP7 MRPL17 GINS2 MRM3 TEX264 ZDHHC13 RPP25L POLR2F ATP2A1 C1orf50 EIF1AX LSM7 RHBDF2 KCNG4 SLC2A4RG IFT25 EMC9 AAMDC EOLA2 H4C12 YIF1A STX8 MTERF1 CFD PIEZO1 RPS13 KLK3 KLRC3 SLC25A19 SDHAF4 TMED4 TPM2 STEAP3 LSM1 NAXE PRICKLE4 POLA2 STEAP4 CDK5RAP3 SF3B6 BRINP3 TMEM187 POP5 BCAT2 WLS DHRS13 KLC1 TXN TRPT1 ENTPD4 CTC1 NTMT1 PUS7L SPCS3 DTWD2 SLC38A5 GATB ZNF672 CSAG1 ATG4C TRMT112 NMRK1 TBC1D31 HACL1 SEC22C DDX46 NADSYN1 DMAC2L MRPL33 RPL12 TIGAR CRELD1 BCKDHB B9D1 GNL1 LAD1 CCDC92 SWI5 C6orf136 ALAS1 ATXN3 UBR3 JAKMIP3 YIPF6 USP39 ISG20 MED19 MAGOH UBE2E1 IFTAP PHF11 NDUFAF5 ZSCAN32 MMS19 MARCHF10 CD101 RRP8 ERLIN2 METTL22 RPS14 INTS9 HSPA4 DNAJC3 CKAP2L H2AC19 ADK PDE1A SRY ZNF586 COPS3 GOLGA5 DPM1 SMPDL3B DNAL1 BCHE JOSD1 MINDY3 RPL34 MT1X ZZZ3 ZNF174 ZNF428 CHRNA9 GLTP KYNU RPAIN CDK2 PSMA6 PAFAH1B3 SLC41A3 LRG1 GLA ATG4A SMPD2 PLAA NCF4 SVBP GBP2 SLC25A17 TXNDC15 ASB9 CDKN2C MORN2 APH1B RNF113A PTTG1 STAT4 PSMB6 KDELR3 RAB5C MCEE SLC25A26 LSM2 MR1 CACNG5 CDKN2B OSBPL5 GAR1 PIGF ASTN2 ACTL6A EGFR MICA RAP1GDS1 OR7G1 HOXC10 AVL9 ZBTB25 SEC14L1 EIPR1 OSCP1 DPCD COQ3 AP3S2 MAP2K6 AP5M1 EMC6 ALB THADA COPS7B AP1S1 GSTZ1 ZNF35 FGF18 LRR1 ANKRD34A OSTF1 INVS CD83 SLC25A15 PANK3 RFESD UIMC1 C6orf89 MGST3 DGCR6L RPS21 PEX16 RHOC CHMP4A TMEM237 NME1 CCS TMED9 GPATCH4 ACOT7 TCF25 PPP4C ABCA4 RPS17 TRMT1 EEF2KMT CDK5RAP1 STT3A NFIL3 SPRTN SIN3A PIK3R4 OGFOD1 TTC1 AIMP2 ODF2 HACL2 ALG14 COMMD3 FTSJ1 UBFD1 PDLIM7 ADARB2 TMEM141 PES1 NIT2 MAP7D1 LIG3 EEF1B2 RPL9 NUDT6 FASTKD5 ALKBH2 ANXA6 CSPG4 SYT15 OSGEP EHD4 RPS24 RPL41 NDUFB5 SIL1 NUDT9 BCL2L13 HENMT1 MRPL21 KDM4A FOXR1 EGFLAM OSBPL1A PELO TYSND1 PSMD13 FIRRM GSTO1 LYRM1 BMP6 GOLIM4 CD9 PTCD2 TPRN NR1H3 NDUFAF7 LMBRD1 PTS MRPL24 MAN1A2 ENSA RAB17 FAM216A POMGNT1 MAP3K15 KYAT3 ARFGEF2 BCKDK APOOL GK ZNF695 RTF2 BDH1 RXYLT1 RPS15A MKKS GCNT2 CCNH SLC25A20 FBL CALML4 ACOT8 MPC1 AUP1 TCP10L LCMT1 KLHL15 NEFH SH2D4A AMD1 SCAI DARS2 CREBZF RPL36A EXOSC5 USB1 LARS1 SLC43A2 CCDC34 ALG10B LDLR C19orf44 NEU1 DRAM2 TINF2 H2BC11 PRIM1 CCDC32 PNKP ABHD2 SETD4 SLC2A3 DOCK5 CPSF3 DTD2 PRMT2 SPA17 REEP6 POLR2C LARS2 ADSL AP4B1 MRPL22 ALKBH3 MAP3K20 PCSK9 BAIAP2L1 SLC22A2 MRPL45 MRPL35 NSMCE2 RAB3IP DDHD2 BTF3L4 U2AF1 ATP11C FAM167A TMEM60 MCPH1 BACC1 TATDN1 ACP2 COPG2 RBKS DESI1 CIMAP1D MOCOS CCDC51 ZNF524 GLG1 SRI ANAPC4 PI3 PTK6 GEMIN6 PMVK S100A13 KCNJ15 AXL MYL6B AK2 SPC25 SPINT2 C19orf12 MMACHC CRADD TOR1AIP2 NR2C2AP PEX5L RABL2B TEAD4 THOC5 CARHSP1 RRAS UGT8 PEX10 CMC2 EPHA10 CSTF3 UBE2J1 NMD3 CYB561D2 HEMK2 TRIP11 H2BC12L LIX1L COG5 TIMM8A CSRNP3 PPARG SLC7A2 ATP8B4 SMARCAL1 MPZL2 SLC1A3 SMIM11 TEX10 LNPEP ABHD14A BNIP1 MAX NCLN RAET1E NUDT18 PSEN2 ATP5F1E TRIM32 MLKL ZNF668 TPRKB LRRC47 MRFAP1L1 IFIT1 TCTN3 VPS33A PARP4 DIP2A TMUB2 OGT B3GALNT2 FKBP2 TST PAWR H1-2 LPCAT2 RBCK1 OR4K15 SSR2 RPL36AL ANAPC11 MSL3 PCDH7 NACC2 NBL1 RPS25 HPS1 RNF220 EIF2B4 CENPI CALY HTRA3 PIGP HNRNPA3 GDAP2 PPIL3 NHLRC2 CWC27 THAP10 MATK NAA10 SERF1A POLDIP2 RBM18 EIF2B2 IFT20 DUSP16 RTN4IP1 IDH3B MTO1 PIP4K2C P2RX6 ZMAT5 UFSP2 CD109 ZDHHC9 DGCR6 CEPT1 ERCC1 RNFT2 ZNF831 ZNF556 SUPV3L1 PSMB7 QTRT2 TRMT1L TFB1M MTRF1L UTP25 PRPSAP2 H2AC17 TTC13 DERL2 CSNK2A3 C12orf42 ITPRIP DYM MRPS31 SLC38A6 ZNF239 PSMB3 SNU13 GATD3 SIRT5 DCAF7 ZBTB40 POLR1F IL17D CBR4 NOP16 CTNNA2 NAGK HAX1 CHCHD6 KLRG1 LETM1 TOMM5 PPP4R3B FBXO4 PPA2 ZBTB44 NEK6 CTNNBL1 WDR41 CKLF PPEF1 S100A3 DRC7 FKBP7 TIPRL STX7 EMD PHF5A ITGA3 RPL26L1 CCDC167 CDC26 NIPSNAP1 INO80C TMEM230 FOXRED1 CDK5 SOD2 WRAP53 ACBD6 GPN2 PRPS1 RGS20 NUDT5 ARRDC2 GMPS CEP72 FBXL20 HDDC3 PFN1 RPL6 SMIM19 FDFT1 COMMD6 CXCR4 CLDN12 TBC1D7 RPRM NSMCE4A ACOT9 RWDD2A ABI2 ABHD6 ACAD11 PGAP3 UCHL3 HYAL1 MTG1 COL4A6 NDUFV3 TMEM131L PSMC1 LAS1L TSPAN31 TMEM120A NUP37 SNX5 SBF1 TTC12 CUTA TBC1D16 XXYLT1 BLVRB SKIC2 SFXN4 CDC42EP4 AK1 IQCK P4HTM COQ8A MRRF NTPCR AP1M2 H2BC5 ATP5PF BBS4 CHMP2A NOSIP SLC22A1 HMGCR PIGM DCTPP1 ODF2L MTHFD1L PFDN6 PIGN ATP5ME MRPS22 USO1 HMBS TPMT ERI3 BTF3 PDCL3 TTC9C CLCN3 EXTL2 RAD51C MRPS33 CD84 PROCR THUMPD2 FKBPL RABEPK GNA15 OARD1 MRPL20 KIAA0586 AKIP1 RASSF9 BOLA2 NDUFAF1 COPB2 NOPCHAP1 SKA3 PARK7 CRTAP TSEN15 GALE PQBP1 POLB ALDH18A1 MYO5A RBMS1 MTSS1 CCR1 ILK RBM4B ABLIM3 ICAM3 FAAP20 KATNB1 ZNF44 RETSAT WDR13 PNMA3 RPL26 TMEM131 TMEM164 SARS2 IFT56 EXOSC7 UFC1 COA3 THRA DAGLB H2BC12 CCDC90B PTGS2 SERGEF FLAD1 P4HA2 RPL24 CBX3 P3H1 TFAP2A ZNF576 GPHRA RALGAPB NCEH1 SDHC ALDOC RBM28 ZNF277 FDPS GPS1 ATP5MK PSMB1 SCNM1 TPGS2 RHOT1 ZDHHC6 TMEM138 TMEM126B IDH1 ORMDL1 GINS3 LAMTOR2 CNOT9 MRPS12 RANGAP1 OPN3 COX16 EBP IFT43 GMDS RAD50 TOMM22 TGFBRAP1 MRPS11 ATP5MC2 HASPIN UROD ETFDH SUOX MSI2 PFDN1 ZNRD2 LRRFIP2 RPP21 ZSCAN5A MYL5 ACSL3 PDE4D SUCLG2 MND1 SCAMP3 KYAT1 APOO NPR3 NPRL2 CCDC24 SARNP TMED1 SH3GLB1 PCCB SH3GL2 MRPS18A TUT1 LGALSL SHMT1 ZNF593 S100A4 SLC61A1 DUS4L USF1 ZMYM1 CNGA3 COMMD5 COA1 ZKSCAN5 ATP5MC1 ATP6V1E2 SKIC8 GJB5 ZC3H11D SLC35A3 NDUFA6 SNX7 DTNA RNF128 NR2C2 EXOSC1 FZD4 PPP3CC MRPL34 UBXN2A PEMT ARHGEF19 POFUT4 PLA2G2D SLC2A1 HADHA RUVBL1 FAU NFE2 LMAN2L QTGAL SIDT2 BZW2 QNG1 CDC42EP2 EBAG9 MXRA7 CLBA1 ERBB2 RPL39L CIAO2B GOSR2 DDA1 PPAT IL15 TSEN2 RFXANK PGD

Column: 1756-0500-5-138-S2.XLSX-Significantly_perturbed_list-Unnamed_4
Caption: Whole genome expression of genes was determined using Illumina HumanHT-1**2**  Additional file 2Table S4 in excel-format: List of all differentially expressed genes  Click here for file
Genes (1103): BTBD2 DDX59 DROSHA UBE2Q1 TUG1 SPATS2 MCCC2 DIP2B CBX4 ABTB1 PPP1R10 DSTYK CPSF4 CTCF DDX42 SAMD1 TOX2 XAB2 SESTD1 HNRNPF UBALD1 HNRNPR ZNF483 SOCS4 ANLN TMEM109 RCHY1 COX20 FOXD4 PIP4P1 PARP12 LEO1 B4GALT1 UBA52 ANO8 CMTM6 ENAH DHX15 PRRG4 MYCBP2 EXO5 LITAF SRRM2 MAG MBD1 MBD3 PMS2 ZNF768 HES7 EHD2 BRI3 ZRSR2 PTPRA AZIN1 NRIP1 CNOT3 MANBAL TBX1 ITM2C PRKCI ZMAT3 NIP7 CAMK2N1 KRT7 SLC25A3 ARL8B HOXA9 SNUPN RABGEF1 TENT4A VPS26A VPS37B ORM1 SMAD3 SAMD9L ARHGEF18 SMIM11 CCT6A FUS CAMSAP2 YEATS2 PJA2 SLC25A29 COXFA4 PATZ1 PTPA FOXC2 GRIPAP1 HSF2 BRK1 ADAR AQP11 SRPK1 CRTC1 HNRNPK LMOD3 USP14 FOXP4 ASNSD1 CNKSR3 SEMA3E NELFB OSBPL3 TRIM7 CBFA2T3 MYO10 SET SS18 CEP170B NKAP EIF4B METTL21A RTL6 MFF GGA3 NISCH TOP3A TFAP2C CCZ1B RFC1 AKAP1 SBNO2 CAP1 VOPP1 DCTN5 SMAD7 PDCD6IP ZNF644 DDX21 FGFRL1 PUM2 SNRK LURAP1L SELENOS CTSA ZNF230 SACK1H PAFAH1B1 ENTREP3 UBXN4 SPR CEBPA INPP5B GRB2 JADE1 RBMS1 PALS1 REEP5 L3MBTL3 TMEM243 ARID2 RAB31 STAG2 EIF1AX LCOR XPO4 RNF13 ITGAV DIAPH1 SMC4 PPP1R12C CHKA BAZ1B CBFA2T2 ILF3 PSG4 ING2 ZSWIM6 LRRC1 CSNK1E FXR2 NCOR2 FOXK1 ITGB1 DCUN1D4 MCM10 SH3BP5L LIMA1 SRXN1 TRIM41 SETBP1 TNPO2 WNT7B DUS1L PRMT6 BACE2 MYL11 IMMT RBM39 NT5DC3 WDR82 GDPD5 DHX35 MXD1 STIM2 ZNF548 PIK3C2B HPF1 S1PR3 RDX SOCS5 FOXJ3 INTS15 TOLLIP INPP5A DBT RPS6KA4 DAPK3 ATG12 MMP12 ZNF281 GP1BB HMGN2 YTHDF2 DYNC1LI2 KIF13B NPEPPS NIBAN2 ADCY6 PXN PTPN11 DEDD VGLL3 AKAP17A C1S TULP4 PEBP1 TACC3 SLC12A4 C1R EIF4ENIF1 RBFOX2 GSTA3 CRAMP1 ZIC2 FEM1C METTL4 CLK2 GABARAPL1 ZNF577 GADD45B NSD3 RASSF1 UGDH PPP2R5D PLA2G15 AMHR2 RBM17 RABGAP1 SEPHS1 TLCD3A KCTD10 KCNMB4 SNRNP48 FAIM2 MAPKAPK2 NBPF3 HNRNPM UPF2 PHF2 UPF1 CCDC68 PSME1 PCBD2 KLF8 HNRNPAB SRP9 TTF1 PLEC NCAPD3 TOMM20 FMC1 CIC FOXD4L1 NDUFC1 SLC35B4 FBXL15 SEZ6L2 SRP19 ZBED1 ANKFY1 WASL LARP6 DLGAP4 NUP160 RBM23 EPB41L4B HLA-F MLLT10 ZMYND19 AAR2 CSNK1D CDCA4 VAMP3 CD200R1 AKNA TRIM39 C11orf68 BRPF1 LMO4 TRIM13 OR10G4 ARFGAP3 STAP2 UBE2C CTR9 ATP5IF1 AKAP11 SSBP4 AHCTF1 EP300 USP47 KIAA0408 CNNM2 ZNF212 GIGYF2 RPP25 HNRNPUL2 CARM1 RAD51AP1 STAU1 OSGIN1 COA8 FNDC1 LRRC37B TOE1 REXO1 CACNG5 RXRA LRFN4 ANKRD17 C3orf62 SHOC2 SCML2 YTHDF1 ESYT2 RIN2 ICAM5 ANKS3 RAB29 ATN1 VGLL4 UBR5 OGFR FOXF2 JPH1 IDO1 NBPF20 RHOBTB3 NEFL PTBP1 FAHD1 MBIP SMC3 C1orf198 SLC25A28 OXCT2 UPF3A KCNK1 NDEL1 YRDC PPFIA1 MRPL3 KIF11 ABCA13 RNF19B CASP2 CAV1 AQP8 KIAA0753 DUSP19 WAPL DOCK10 FOXRED2 TUT4 FAM13A WBP11 ERF NAV1 LRRC8E ZKSCAN1 UBE2G1 SUPT5H SEC62 RIMKLB STAP1 BMI1 DHRS2 MYOF TRIM45 ESRRA SMAD5 SIX2 CHM CEL BDNF ZBTB7B ZC3H4 LTBP4 GNA13 RAB22A BBX TCERG1 NCOA5 CMTM4 CDC14B CDK2AP1 RAB10 CBL KCTD13 BFAR RAPH1 CPNE1 HBP1 LCAT WRNIP1 RPL9 RAB5A ZNHIT6 CD300A PURB EXOC3 SPAG5 EDC3 ZNF598 RAVER1 VDAC1 HNRNPUL1 KCTD9 MAP3K3 TBC1D2B ZC2HC1A FADS1 DPH1 SPHK1 DNAJA2 XRCC2 CHTF18 GSR SHTN1 POR USP21 C1QTNF6 PLCG1 KIFBP PAK4 TPD52 ARHGAP32 CHMP4B VEZF1 CHD4 GPNMB MAN2A2 BCL9 ADAMTSL5 USP22 DNAJB9 RAN ATOH8 GGA1 RBM10 EPHB4 RTL10 GPER1 SLC24A1 MIS18A HFE WWOX STK38L DHTKD1 CREB1 MED15 TCEAL9 CA5B APPBP2 TRIM56 GATD1 MRE11 NUF2 MED17 RALGAPA1 ZBTB34 DENND4B JUP WBP4 MOAP1 TAF7 TRIM47 ATP2A2 ZNF609 ZNF318 ADSS1 NBPF11 CHRNA5 TRIM25 KRTAP13-4 RAI1 TDRD1 PKD1 CANX EED TASOR PRMT2 CD59 WSB1 CFAP54 STK3 FOXA3 HNRNPLL CYTH1 GMEB2 AGFG1 MELK CNOT6 PTGES3 NKTR ZNF473 TSHZ1 SEC31A EWSR1 PTOV1 TNRC6A ADARB1 SF3A2 VKORC1L1 MNAT1 OR52A1 GRAMD2B CIAO1 DBNDD2 EVPL NPLOC4 SGSM3 PIM1 DSTN MORC2 RNF126 BCL7A RANBP10 LAPTM4B SLCO3A1 PLAGL1 RBFOX1 ABRAXAS1 PDIA6 JKAMP BCOR LARP1 TRAF2 DIS3 KATNAL1 RPA1 UBE2Z TSPYL1 PRDM13 MTHFD2L BCL6 YY1 HNRNPU TATDN2 LNPK SKP2 RUNDC1 HMGXB4 DCT SAV1 ZGRF1 PHF20L1 WWP2 PTCH2 ZNF444 GNB5 INPP5E MAP2K4 PRKX DENR ARFIP1 SERP1 GUSB WAC SH3GLB2 TBC1D20 DBF4 CEP19 OTUD6B RARA LTN1 MAP4K4 ARHGEF10 KANSL1 SLC12A2 BLZF1 RRM2 SRP68 DCAF11 KAT5 VRK1 UBE3C WBP1L OBSCN MED10 NCOA6 KPNA6 CBX6 SLC71A2 LGALS3BP GPR161 DUS3L SURF6 MTF1 PAQR6 GXYLT1 RALBP1 TCF3 PEA15 COPB1 TIAL1 ILRUN UFM1 MCMDC2 FERRY3 SAMD4B ZDHHC17 RRM1 PFAS BMPR2 LDOC1 LYN TUSC2 ODC1 CREBBP RHOT2 GARRE1 MSI2 ZBTB21 MPP1 ANTXR1 HPS4 CACTIN BRD4 UQCRC2 CSRNP2 RBM12 FBXL16 OR10A3 TAF2 ZBTB4 SP2 BMP1 ZMYND11 TM7SF3 PGBD5 SERPINB5 CYB561 FOXL2 GRN GRK2 PDE4B ARHGDIA RNF34 USP34 AKT1 SHCBP1 TIMP2 FLNA ITM2B PPP2R5A ZNF653 KCNH6 MACROH2A1 BTRC YAP1 XPNPEP3 TRIM21 FBXW5 MLLT1 CABLES1 BRSK1 MTA1 MAPK7 MEIS2 DIP2A SGK1 TMEM185A RHOA MKLN1 NAP1L1 TBC1D9 LONRF1 MTDH COPS8 C1orf35 TAOK2 RELA ALDH16A1 PLCD3 POLR1C TUFM NNT TDP1 TMEM17 PDPK1 TMEM80 DLX4 GLE1 SDHC PIM3 SLC35E1 ABCC5 RTN4 CHRNB1 NUP153 AFTPH ATP6V1C1 FAM174A NFE2L1 NBPF14 DOK4 SNX24 CTSB EML1 FNIP1 GGH EIF4G2 POGLUT3 SLC22A15 RTN4RL1 FTH1 HDLBP AASDHPPT SERPINA2 PRR5 MIMS2 PSMD10 CCNB1 TRIM33 SELENOO DNM2 HOXC13 SCN5A VPS37C EEIG1 TRIP10 MAP3K11 CTSC TPR OR8U9 GGNBP2 MOV10 ZNF384 RRAGC OR4E2 MAPK8IP3 UAP1L1 MGAT1 UBA1 NFATC3 NEDD4L CDK5RAP2 FANCA PKP4 OPLAH BTBD7 ALAS2 MTMR3 LEPROT RAB27A CARD10 TRMT61A GOPC PPM1B MCM2 PDRG1 GLYR1 KEAP1 ASB6 DCBLD1 FCAR ERAP2 MAP3K5 DNAJC10 GFAP ZBTB5 PDS5A POMZP3 CSTF3 CPNE3 CTCFL TMEM190 KANK1 PRAME KPNA4 DHX30 PGAP6 BRD8 STX6 ZNF132 BAZ1A SIRT7 DLX3 DIO2 PDPR ATAT1 LIFR TFDP1 FBRS XK ABCE1 GID8 LPIN2 BCL3 SPDEF CDC34 CBX1 ZNF595 ZNF69 SIRT1 NFIX TTLL12 SKAP2 UBR7 PPCS UBAP1 GRINA DNAJB2 PDCD7 TLN1 PAIP2 HEG1 ZNF148 ZNF532 NMRK2 ADD1 CDC23 TTC32 RAB21 IQGAP1 AKAP8L POLD1 BTBD10 SWAP70 PCYOX1 SYNM MATN4 CEP55 STAT5A DTNBP1 PWWP2B CDIPT PON2 THOP1 RCAN1 TBL1XR1 HOXB3 ZFP91 FHIP2B PIAS3 METTL9 SUPT3H USP9X SAP130 PDCD6 SMARCC1 PROSER2 PRKRIP1 BCORL1 RHBDD3 HABP4 NCOA3 BAG1 LRRFIP1 PRKCZ PBX2 CANT1 MATN2 POLE PCMTD1 ZNF451 NAT14 IFNA13 AEBP2 TRIM37 TNK2 LARP4 SLC16A9 JPT2 TANC1 ATMIN STX2 PTPN12 DNMT3B MSRB3 FBXO30 CTPS2 CCNT2 PDCD2 ESD MAT2B MIDEAS TP53I11 TNFSF9 WBP2 G3BP2 CERS2 BUB3 TPP1 AGAP3 ARHGEF11 ARL4A PTBP3 UBP1 RCCD1 KRR1 GNG4 PXDC1 ZEB2 ZNF549 DENND2B MINDY1 FAM76B YTHDC1 SHROOM4 HDAC3 COG3 ZNF394 VPS36 MTA3 U2AF2 SHMT1 ZNF85 MBNL1 TMEM245 RNF24 CRTC2 ZNF703 IER5L SAMD11 LARP4B CYBRD1 SETD1A TSEN54 DNAJB1 WDR5 PHF14 PCBP2 EPAS1 KDM3B DCAF7 TRAFD1 HLA-G BARX1 GPBP1 ADD3 DEAF1 RNF31 EIF2S2 MIS18BP1 CBFB KPNA3 ANKIB1 MLEC BICD2 BLOC1S6 ARL13B TMED7 ZNF579 MBTD1 HMGB2 CAPRIN2 CTTN PANK1 SENP6 RNF38 ATOSA H3-3B IPO5 CDCA8 NFATC2IP MAP2K7 CCDC117 CTDSP1 SIN3B KIF4A PLS3 LETMD1 GNPNAT1 H2AX RAB3GAP1 ABTB2 SLK ZNF12 ACTB SHANK3 DDX1 RNPS1 RYBP SLC25A4 ASAP1 MMGT1 STAT3 CHD7 KHNYN PDE2A ZNF789 STEAP1 SLC25A13 INF2 CRK SMOC1 MSANTD3 PURA ARPC5L RBM26 TUSC1 TLE4 ARPC5 DNM1L YY1AP1 RAB11FIP2 NACA PTPN14 SPOCK2 PLD4 PPP2CA HLA-E KCTD2 HMGN1 HSP90AA1 GNA11 TRIM65 TINCR ATXN2L TMX3 DAAM1 TDRD9 RPN2 PPP1R12B GIPC1 MSX1 CYRIB TLE5 LHX2 GRWD1 RAB43 MTCH1 DBN1 CPSF6 PRPF31 KLHL21 USP24 BRF2 CCNE2 RFNG ABCA7 ALDH5A1 B4GALNT4 ARMH3 ZNF641 GOLGA3 YWHAB DESI2 VIPR2 XPO1 LEMD2 BIN1 SNAP23 SLBP MED14 ID3 PAPSS2 RNF166 UHRF1 AMDHD2 NUP62 DDX17 ZNF266 EI24 SKA2 PPP2CB STAT5B TSHZ2 RPS28 NADK TCF12 GRK5 APBB3 EEF1A1 UBQLN2 MC1R ADCY9 NT5DC1 TBX3 TESK1 METAP2 CD164 TAGLN2 TMEM181 HNRNPL MGAT4B ICE1 C5orf24 CYTH3 GSN

Column: 1756-0500-5-138-S2.XLSX-Significantly_perturbed_list-Unnamed_7
Caption: Whole genome expression of genes was determined using Illumina HumanHT-1**2**  Additional file 2Table S4 in excel-format: List of all differentially expressed genes  Click here for file
Genes (182): TPGS2 TIGD2 NNT WNT6 CAMK1D ACADM APOM CACNB2 FBXO17 ZXDB PNPLA8 GNB4 AFG2B DLAT NPPA BOLA3 TRIR TFG ETNPPL NCOA1 TBXA2R TIMM23 TIFA COG1 ABRAXAS1 AP1B1 ADGRG2 CACNB4 RMI1 LTAP1 USP4 TM4SF1 C1orf53 SLC4A11 SETDB1 DNM3 SIGMAR1 CHRDL2 SRM PCNX3 RECQL5 FGF9 MITF NANP PDPK1 PPP1R15B CLTCL1 KRT38 DIO2 DYNLT3 DCLK2 FUBP3 CASP6 ACTG2 MDGA2 GREB1L BBS1 MEN1 BMP2K EPG5 RGS13 DNAJC1 COG7 DHX36 LTBP1 CABIN1 ATP6V1H AP3D1 EWSR1 TMEM106B ATG10 COX5A GFUS DZANK1 FTO AUNIP WDR90 GTF2H1 CD247 PDIA4 UNC5B VPS4A THAP8 FGFR4 CEP250 TUBD1 SLC36A4 PLD2 TBC1D22B PHKB PAPSS1 GNG5 INO80 ZFPL1 LIN37 SHROOM1 CYP51A1 EXOC1 ERCC8 NFKBIL1 RHOB PSMD1 RAB3D CENPQ NSFL1C ING3 LSG1 POGZ COQ4 TLX2 UCN RBPMS SSR1 MRPL49 RAC1 DDX41 CTSS MCAM PTPDC1 CEP57 TJP2 REEP4 AGAP3 FBXW10 KBTBD6 ARFGEF1 HSPA2 HERPUD2 TPCN1 ITGB3BP SNRPC TRAPPC12 ARHGAP10 PATJ ORAI3 TEPSIN AGTPBP1 DYNC2LI1 HDGF AFF3 ZUP1 FAM114A2 PHF3 CLPX MRPL4 EDF1 ETS2 TARP MRFAP1 ATP5F1D VPS26B FAM177A1 ST14 EMILIN1 SNRNP35 MRPS9 DMTN PABPC3 SIK2 NOL3 GNB1 FBXO32 ZBTB6 SNX21 PTGR2 PHYHD1 EEFSEC ZNF48 DAG1 ARFGAP1 RIBC1 ATP1B3 GDE1 VPS16 VPS52 PICK1 TCP11L1 MTARC2 FKBP8 PHF1 PLCB2 NUDT2

Column: 1756-0500-5-138-S2.XLSX-Significantly_perturbed_list-Unnamed_10
Caption: Whole genome expression of genes was determined using Illumina HumanHT-1**2**  Additional file 2Table S4 in excel-format: List of all differentially expressed genes  Click here for file
Genes (268): DNAJC5 DOCK7 PPM1G NLGN4X ALOX15 TMEM69 ABCC4 TRRAP GPM6A TOM1 SPRYD3 GTF3C3 RUNX1T1 AVPR2 PPWD1 SERINC3 FYTTD1 GLT8D1 ZNHIT3 TXNDC12 TP53I13 SLC16A5 SLC45A3 POLG2 EGLN2 SLC19A2 ADCK2 SIM2 MAD2L1BP SYPL1 GDA FAM53C ZNF557 NFKB1 ACSM3 LSM12 QPCT UNC5A NRIP3 HNRNPA1 SHROOM3 PLP1 GUCY2F IL17RD ANXA11 ARK2C PRR14 RAP1GAP ADGRE2 ALKBH5 ANKRD30B GNG11 PRNP NTNG1 STARD3NL PFKM GATAD2A CTPS2 RNPEP ACER3 VLDLR ABCG1 CDCP1 DHX32 OTULINL LHX3 FBH1 AFMID GLUL HSD17B3 CEP104 ZNF75A POGK CTSL OR2T33 OR4F5 ATP1B1 DCAKD CACYBP SPRR1A ENTPD3 PTPN2 LHX4 SINHCAF GORAB ZNF26 C8orf76 CXCR4 PEX5 MOCS2 APIP CTNS TNFAIP8 EGFR PMCH GAGE6 ENTREP3 KLF9 ZSWIM4 FANCA VGLL2 CCDC93 TNNT2 GSTM1 LCOR ALDH1A3 CDR2L AKAP4 THBS1 FRMD3 SPRED2 RCC2 PIK3R2 ABL1 BOP1 ZFYVE16 TAX1BP3 PPM1F THAP5 DYNC2LI1 EHF LNPEP PDXP IQCK SBDS PDZD4 RTTN CYP1A1 TREML2 MLLT6 GPRASP1 OR5D18 STMN1 OR10G7 MYADM SH3GL1 CDC37 DGAT2 NUMB B4GALT3 CDCA4 ACP1 IGSF3 OSTC SSH3 LGALS8 CTDSP2 NOTCH1 SUN2 SLC25A22 CLEC2D INTS6 IFNW1 TMEM150A MTREX JPH2 MED29 HELZ2 CHTOP TSPAN3 SRRT AMY1C ZHX2 CAV2 C2CD2 DPAGT1 OSGIN1 PFKFB3 PCED1B SFT2D2 FOXO3 TMEM43 ERMP1 NOTCH2 SLC66A2 ZDHHC8 EDARADD PAX4 BTBD9 GTPBP6 ST8SIA1 MCM3AP ZNF839 TP53BP2 KIF1B POLR2J2 UNK ATP6V0D2 SAYSD1 HCN4 SYF2 PAK3 PUS1 LGMN MED27 ENTR1 ABCC3 AEN ACO1 MRPL32 LRRN2 KBTBD2 PPP1R11 SLC44A1 PODXL ITPA SPSB3 TUSC3 LUZP1 MROH9 CDK20 MED16 NSMAF GALK2 ERC1 PRDM1 CD81 ARL6IP6 SMN1 HTR7 NEDD4 GSTM4 EFNA4 NPEPL1 H2BC17 MFGE8 CDT1 RHAG GAL3ST1 CENPB GLUD2 PAPPA SYT7 HSD17B13 ATF1 ZBTB38 PTGER4 FBXO4 M6PR HYDIN ABCG2 KRTAP5-5 EDEM3 MEPCE HMCES POLR2J3 SKAP1 BID FRS3 PRIM2 EFEMP1 PPP2R2A OR11H12 DNAJC9 PSMF1 GLCE LBR PSRC1 CCNE1 FXYD5 SLCO1B3-SLCO1B7 SPDYE1 DYNLRB1 CRIM1 TRIM8 RWDD3 MORN3 LEPR

Column: 1756-0500-5-138-S2.XLSX-Significantly_perturbed_list-Unnamed_13
Caption: Whole genome expression of genes was determined using Illumina HumanHT-1**2**  Additional file 2Table S4 in excel-format: List of all differentially expressed genes  Click here for file
Genes (43): TNPO3 CCER1 POLR2J2 ADAMDEC1 SYNE3 MYO5B KLK12 MLLT10 LHX3 MDN1 VRK2 SLC38A1 PRKCA DYRK1A ADORA1 UGT1A10 ALMS1 PCDHGA11 SYCP2 ZNF682 LPP CCR9 BRDT SIPA1L2 TOP3A PCDHGA3 FOLR1 MACF1 FOXD4 ZNF598 TNRC6C THOC6 PRRC2C OR6N2 ZNF106 PCNX2 ROBO1 OR52H1 CYTH2 AREG SIGLEC12 GJE1 SLC66A1

Column: 1756-0500-5-138-S2.XLSX-Significantly_perturbed_list-Unnamed_16
Caption: Whole genome expression of genes was determined using Illumina HumanHT-1**2**  Additional file 2Table S4 in excel-format: List of all differentially expressed genes  Click here for file
Genes (65): CCL5 DHX58 AKR7A3 MSMO1 SCN2A SV2B CTAGE6 CDKN1C PLA2R1 ASH2L MT4 SEC24B TMEM50B BCL11B HMGA1 WFDC10B LCN15 GH2 PGM1 MANF STX17 TTC23 VAV3 REG1B CXCR4 NOP9 EMC3 CXorf38 GPALPP1 ELOVL4 AICDA CRB3 OR6C68 CCNP SCAMP1 KRTAP13-3 GMFB ZNF561 PIGA RASL11A BHMT ARMCX1 BAGE4 PLAAT4 ADGRG5 MRPL23 PFKFB4 EPHA8 SEMA4F CLEC2A IMPG2 ZNF266 CDCA7 RAC1 CCN6 IGFBP6 MRPL42 ME2 DEFB109B TCAIM RAP1B ZNF627 TOR2A RBP5 ANKRD46
